Paper: PMC9409171
Gene lists read by software from the paper's tables and supplementary files (Rummagene). Names were converted to human gene symbols, whatever the organism studied; row order is not kept.

Column: ijms-23-09425.nxml--Gene_Name
Caption: 1 homolog (ACTR1)-B were used as reference genes (RGs). Primer information is provided in **Table 1**  Details of genes studiedDentine matrix acidic phosphoprotein 1DFNA39Toll like receptor 2ARMD10CD289IL1F2TNFSF2BSF-2IL8IL17RIL17IL-23Nuclear factor kappa B subunit 1ERK, p38,Marker of proliferation Ki-67Sex determining region Y-box 2Glyceraldehyde 3-phosphate dehydrogenaseARP1B
Genes (10): IL17RA, ACTR1B, IL17A, TNF, CXCL8, IL6, DSPP, TLR9, TLR4, IL1B
